Paper: PMC11363320
Source: Rummagene, which extracts columns of genes from supplementary tables. Genes are given as human symbols even where the study used another organism, and not in the table's order.

Column: pnas.2320804121.sapp.pdf-0-Protein; pnas.2320804121.sapp.pdf-0-Protein_1
Genes (5): CHD4 DOT1L MLLT10 MLLT3 UIMC1
